Gene lists read by software from the paper's tables and supplementary files (Rummagene). Names were converted to human gene symbols, whatever the organism studied; row order is not kept.

Genes (445): TES, WASHC2A, RHOA, RABGGTA, MAGOH, FBLN1, TRIM22, VAT1L, DPYSL3, CISD2, S100A9, TNXB, CD9, OCIAD1, POGLUT3, LY75, SGCE, ZYX, PPP1CB, PABPC1, VPS18, ATP1B1, ITLN1, ARFGAP1, GCN1, ARHGDIB, CASP1, DPY30, APEX1, AIP, RAD23B, CALU, ALOX5, LETM1, APRT, PALD1, EXOC2, SAR1A, LSP1, NECAP2, DSG1, GSR, COX5B, CTSL, AGPS, ATXN2L, BST2, PCOLCE, REEP5, OXR1, HDHD5, XPNPEP1, NAXD, LMNB2, MAPK14, PLPP3, PI4KA, PPP1R13L, PUDP, GAMT, PLOD2, CFHR2, CALHM5, VPS36, ATP6V1F, AKR1C1, ATP6AP1, PTBP1, TPSAB1, SPR, SEPTIN6, SSC5D, SORT1, ADH1A, STMN1, NLGN1, TGFBI, PRPS1, S100A4, FYN, CFAP20, RHOC, IFIT5, PPP1CA, APOH, CNN3, PSMA2, GHDC, PALLD, CRADD, CLIC4, KDSR, PFAS, TAGLN2, KRT1, PLXDC1, ITGB4, RPS18, CELF2, CLTB, CD74, MXRA7, LSM4, PTGFRN, RCN3, GNG2, EIF4H, AP3D1, ADAMTSL4, SNRNP40, H2BC26, CD99L2, CD84, DYNLT3, GAPDH, SSR4, PCCB, RFTN1, GLG1, GCHFR, ARHGAP1, CACNA2D2, BIN1, TXN, CD151, GATM, NFKB1, SPATS2L, FUNDC2, SERPINB8, GLUL, C11orf68, IGFBP4, PDCD6, TOLLIP, PCBP3, CPOX, API5, RAB11B, ALDH7A1, COASY, RAC2, CHPF, TOM1, CAPG, CD163L1, DDX39A, PCYOX1L, LRPPRC, SPRYD7, NAA50, MRGPRF, DERA, KYAT3, CTPS2, AQP1, ELMO2, HNRNPDL, LCMT1, HBG2, CRIP1, GLIPR2, PSMB9, TOR1A, SPON2, LILRB1, SSH3, GCA, CFHR1, GNA11, TPBG, ALDH3A1, ADA, SORBS3, CNNM3, SCLY, IFT27, USO1, PPP2CB, PURB, PDIA5, PTMA, RNASET2, PSMG1, TP53I3, EXOC4, VAMP2, SMS, TNC, PPP1CC, FBLN2, CHID1, PLCG1, HSPB2, GSPT1, TIMP2, FSTL1, AKAP12, RHEB, AHSA1, ERMP1, FKBP11, TBC1D24, MIA3, PRNP, IST1, PTGES2, CCN1, LGMN, RALB, VPS33A, CLASP2, SEC13, COTL1, CDC42EP5, TIA1, RPS3, ATXN2, MIEN1, RGN, CHI3L1, AK4, EPS15L1, TAPBP, ACTA1, DEFA5, GYPC, LANCL1, APOB, CEP170, SETD7, HNMT, UBE2D2, WDFY1, DUSP23, ARFGAP3, MARCKS, LYPLAL1, CD2AP, VCAN, SLC1A5, IFI16, UFD1, PSMB10, SHMT2, MAGED2, MRC2, LNPEP, DNAJB11, CRIP2, ARHGAP18, REXO2, BBS1, RDX, CCN5, RAP1A, PSAT1, FMNL3, THSD4, NIBAN2, CFHR3, RCN1, SMAP2, PLS1, IL16, UBFD1, CMAS, GBE1, MGMT, ITGBL1, SCPEP1, C4A, TGFBR2, PRKACA, PPP1R9B, CFH, SHTN1, STAT5B, AASS, ADPRS, ARPC3, RPS11, NLGN2, RP2, LRBA, VAC14, PLBD1, CAB39L, TRIP6, CAPZA1, CTSC, NOTCH3, LRRC57, PARP14, RPS20, GPD1, FKBP3, MESD, DNAJB1, CKAP4, SKIC3, NANS, RTN1, MELTF, S1PR2, VAMP3, EML2, PPP2R5E, EVL, RAP1B, AK3, BAG6, ENG, CNPY2, BLMH, DDT, FAM180A, LPXN, UQCRQ, SLC39A7, PPIH, CD46, RPLP2, TTC38, AKR1B1, IL6ST, ADGRE5, NOL3, EML4, SEC61B, HPN, PDLIM3, TPCN1, STUB1, PSMB7, CPSF6, RPN1, GNAQ, TMED10, P3H1, LIN7A, TUFM, ETFB, HAMP, TUBB4A, CRYAB, TMED7, ERBB2, PRPH, HDHD2, CCDC124, ARL15, HNRNPA1, PAFAH1B1, GON7, PIP4K2C, ALDH2, HMGN1, ARFGAP2, ACSS2, SDF2, JPT1, DAD1, LMNB1, TMED4, HEG1, NDUFB9, GMPPA, KPNA6, YWHAQ, SERPINB9, FGL2, YWHAB, C8orf82, RAB18, HDGFL3, CKM, GLB1, RBCK1, LAMTOR2, IDE, RPS21, NAPRT, ANXA5, MPI, PDGFRB, SESTD1, ARF4, YWHAE, RAB14, PYGL, ABHD11, GALM, NAE1, NCK2, FAS, WNT11, NHLRC2, PMPCB, ERH, PIGBOS1, PTPN1, CACYBP, VPS26C, PANX1, DDX39B, ACADS, NQO1, PTPRF, PDXP, CADM3, DEFB1, VPS28, ACTN4, LCP1, ATXN3, MAOB, ALDH1B1, ENPP4, PIK3IP1, PLPP1, POTEI, ABI3BP, PACS1, LDHAL6B, TPD52L1, FHL1, CASK, AP3S1, POGLUT2, YES1, SEC31A, PTP4A2, STAT2, COPZ1, SLK, COL6A3, VAPA, TSTD1, MGST2, HNRNPA0, RCN2, ANTXR2, IRAG1, KRT9
Column: 12014_2025_9549_MOESM3_ESM.xlsx-Supplementary_File_2-Unnamed_1

Genes (747): SH3BP1, EPHA3, SEPTIN2, RPL8, DPM3, TPM3, HSPA1A, PSMD10, S100A10, LUM, RGS10, GSTT1, SPCS2, SOD2, STIP1, HINT3, KANK2, PCOLCE2, NACA, UQCRH, PPP1R14B, GNAS, SESTD1, ANK1, CIRBP, SNX27, ENTPD1, RBBP7, HMBS, SPTAN1, INPP5D, NOMO1, CXCL12, M6PR, ABHD10, DCPS, VPS25, MICALL2, PRKCSH, NAXE, TSFM, UBXN6, OSTC, EPB42, ADSL, LTBP2, FKBP4, DDX6, RAB18, ATP6V1A, DUT, HSPA8, RBM3, PPP1CB, ATP5MG, PLSCR4, SSC5D, RHOC, EIF3F, NAPG, QNG1, PCYT2, CAP2, HMGN5, S100A11, DPYSL3, DCD, TMX2, POGLUT2, SRPRB, RDX, RNH1, MAP1B, CAVIN2, ATP6V1B2, APIP, LTBP4, EIF3C, METTL26, ATP6V1G1, WNT11, MXRA5, CFP, CAPN7, TMEM109, SELENOH, TAGLN2, MAMDC2, LPAR1, NME3, QTRT1, CPOX, BZW1, CIAO1, SQOR, DCTN6, FADD, PPP1CC, INF2, SPTLC1, QKI, CDC42, SMOC1, STAT5A, PHLDA3, CAVIN3, LAMB1, DOK2, TXNDC12, CYFIP1, CHST5, PITHD1, ATP6V0A1, RHOB, GATD1, HDDC3, MGST1, PRPS2, CTSF, JPT2, FIBIN, CLINT1, TAP1, IFI30, JPT1, APEX1, RAB5A, ADRM1, RPN2, ARF6, DEFA5, ITGA3, HP1BP3, COL6A6, CELF2, C1orf198, RPSA, FAM114A2, HYI, YIPF5, OSGEP, SLC1A3, ECI2, P3H1, TM9SF1, SPCS1, PRXL2A, PDXK, PITRM1, WNT2B, CYP27A1, PHPT1, ME2, SERPINB6, SLC2A13, EMILIN1, NHERF1, MMGT1, GSTZ1, PSME1, SNX2, NAP1L1, CHCHD2, BCKDHB, PLSCR3, VWA5A, CYBA, STAT3, KYAT3, ELN, SERPINE2, ADO, RAB13, FHL2, DUSP23, GSK3B, BKGD, GCA, VDAC1, CYB5A, ERLEC1, HMCN1, ESYT2, NUP85, SPTLC2, NCF2, IGF2R, NAXD, HNRNPL, SAR1A, GABARAPL2, SOD3, SLC44A1, COPS2, LOXL2, HNRNPR, MEAK7, AGPAT1, UGGT1, PRXL2B, HMGN1, PFDN1, SFN, ATP1A1, C8A, EXOC7, ATP5PB, SCLY, CAPS, ABI3BP, SEMA3C, PRG4, SLC2A1, GNG5, PREB, HNRNPK, CD40, CTPS2, COX4I1, DLGAP4, EIF5A, GNG2, BACC1, RBM12, LCN2, YTHDF1, EPHX1, PSMA5, PSMB5, EIF5, EIF1, C17orf58, CCL14, UBXN1, TMSB4X, ACSL4, ARPP19, LAMP1, FKBP9, ATP5F1E, EPHA2, SCP2, STXBP1, CARM1, SCAMP3, SOST, IRGQ, MAP1LC3B, MSN, CTSB, VIM, DAG1, CDC42BPB, BORCS5, EFHD2, PREP, HMGCL, WAS, CARS1, MFAP4, PPL, TOLLIP, AQP1, TGOLN2, TBC1D24, LYN, ITGAM, HNRNPH2, NDUFA13, ADGRE5, PGM2L1, NDUFA8, RABEP1, DCTN2, TXN2, SORBS2, NCK1, SSH3, AK4, NDRG2, NIBAN2, GLS, C1S, KCTD12, PLCD1, ATE1, COLEC12, ATXN2, NCEH1, SYNGR1, TMEM205, RAVER1, HSPG2, BICD2, TOMM70, PGRMC1, MYADM, ARL6IP1, SLC1A4, ADIRF, PIGT, LSP1, PTPRC, ATP6V1F, CD99L2, OLFML3, LAMTOR1, GSTM3, GPS1, GLG1, CIAPIN1, RELCH, MYO1B, FCGR3A, HK3, HSD17B10, LHPP, ANP32A, F11, LYPLA2, JAK1, HDHD2, WDR82, PTRHD1, GPD2, DECR1, ELAVL1, PDGFRB, TFCP2, EIPR1, MYD88, IQSEC1, NIT1, ACP2, APOO, GPD1, PDAP1, COL15A1, CRYL1, LANCL2, CHID1, PHLDB1, OLFML1, FMNL3, UGP2, ERLIN2, SEPTIN11, MCRIP1, STOML2, THBS1, ACAA2, HSD17B4, TM9SF4, RDH14, SFRP1, DTYMK, LAMA4, DGKA, ASL, LZTFL1, HAPLN3, PLAA, TMX4, ATP5ME, STAM, PLD3, CBR1, TSPAN14, SPTA1, SH3GL1, ATP1B1, SLC25A12, MST1, CCN5, GOLM1, PALLD, ATP6V1E1, FH, SKIC8, ACOT13, PCBP3, POGLUT3, ADAM10, VAMP8, IKBIP, ACYP2, FYCO1, ANXA4, PECAM1, SELENBP1, CRLF1, FUNDC2, RAB10, L3HYPDH, SNRNP40, EIF4B, DDAH1, KIF5B, FBXO7, NEO1, ATIC, TRIM47, MVB12A, SELENOP, OSBP, CRABP2, ATP6V0D1, PPM1A, MARCO, ATG7, PABPC4, COX5B, MAP1A, ALB, UBQLN4, ANXA6, FSTL3, LDHAL6B, PAK1, HCCS, PARK7, TIMM8A, USP5, COX5A, BCAT1, ARPC1B, LMNB1, ANXA2, ABHD12, SGTB, COL6A1, EPS8, VPS4A, LIN7C, ECHS1, GMFG, PSMB1, MDH2, SIGLEC1, PSMB6, TIMM10, GBE1, HSPA4, CAST, NAE1, ARPC5L, FKBP5, LGALS3, MAN2A1, FUS, ENPP1, SDHA, CHP1, STRAP, ADIPOQ, WIPF1, CYB5R1, TES, CLEC3B, S100A6, DDX39B, CRIP2, POFUT1, MAPK9, CEPT1, AP2B1, SLC39A14, PHGDH, GPX3, LMAN2, COMMD5, NAP1L4, COL12A1, POGLUT1, SFRP2, FCER1G, GCHFR, GIT2, NES, SLITRK4, CISD2, TPP2, GSTP1, HCLS1, OMD, TNS1, AP1S2, TST, NMI, EPB41L2, REXO2, LAMC1, CPXM2, TUFM, HSPD1, ABLIM1, CHST14, GSDME, MYO1D, JUP, PIGR, LMO7, TAX1BP3, VPS26A, UQCRC2, COL14A1, SLC9A9, PAWR, IGFBP3, TXNDC5, PRDX3, ALDH9A1, ECHDC1, RNF14, RBMX, HTRA3, CYB5B, GALK1, SCO1, PLPP3, HTRA1, ANXA1, CALHM2, FAM184A, NID2, GASK1B, UQCRC1, B3GAT3, DSTN, C8orf82, CTSL, IDUA, SDF2L1, FNDC1, MTCH2, PIGBOS1, DAB2, BASP1, AP3D1, DBI, SCARF2, UQCRFS1, CLCC1, HAMP, SLC25A5, HNRNPAB, EWSR1, SPTBN1, STX4, RAP2B, UAP1L1, CYBB, EMC7, ZMPSTE24, PDE6D, C1QC, STK38L, EPB41, MRC2, SIAE, OGN, TCIRG1, AGRN, FBN1, SRPX2, UCHL5, COX7A2, MAOB, UQCRB, ADAMTSL3, MFGE8, EFL1, MAGED2, LAMTOR3, LEMD2, TJP1, MTX2, DCTN4, HFE, TTC1, HTRA2, EIF3D, MYL6, AIFM1, FKBP2, CLIP2, MAP1LC3A, GNG10, STOM, ITGBL1, ATXN2L, GANAB, ITIH5, PPP1R18, ACTR1B, CILP, SERPINB9, NPEPL1, CTSS, PMVK, LRRC17, MCCC2, UBR1, MAPRE2, SNAPIN, EVL, CORO1A, MYO1C, STAT5B, ENY2, TIMP3, PGM5, DBN1, ZC3HAV1, SLAIN2, PTER, ERGIC2, UCHL1, SLC35A4, GHDC, MGMT, PSMB10, CD74, ECM2, SPR, STXBP3, ACAD9, ADD3, PYGB, TARDBP, COXFA4, CMA1, FLNC, VAMP5, EMILIN2, ADD1, HSP90AB1, PHYHD1, LASP1, MCCC1, CLIC4, NME2, ARL2, SNU13, NUCB1, CHST6, TIMM50, MIEN1, LNPEP, TIPRL, COL6A2, DYNC1H1, EMC8, NDUFS3, RFTN1, BAG6, RPS12, KRT2, TMOD1, PDE12, ITGB3, ALDH2, COMT, POSTN, MYH10, POLR2I, DPP4, PGM3, COX17, PLAC9, DPYSL2, PTN, COLGALT1, COL6A3, TNFAIP8, APOC2, SNF8, P4HA1, GGT5, TCP1, SGCB, ITGB2, CKB, DLST, MTCH1, SRP9, NEGR1, PLOD3, UBFD1, ADAM9, S100A16, PYGL, CACNA2D1, ANXA11, GLRX3, CSTB, LRP1, PPIC, RAB5C, IDH3G, CASP6, CTNND1, PTBP1, ACAP2, TFG, METAP1, GALNT1, PLXDC1, H6PD, LAMC3, ATP2A2, ASPN, AGPS, CD14, SCRN1, ITGAX, EZR, CAMK2D, F13A1, TNS3, COMP, LIN7A, KIAA2013, ABHD14B, CAMP, AK2, ROBO1, AGFG1, PFN1, QPCT, MAN2B1, PPP2R5D, ACAA1, SSR4, MACROH2A1, ANGPTL4, CALM1, ACO2, PSMB3, ACOT7, NMT1, MLEC, ERMP1, STT3A, SEL1L, TMEM87A, NOL3
Column: 12014_2025_9549_MOESM4_ESM.xlsx-Supplementary_File_3-Unnamed_1

Genes (18): COL3A1, DNAJA1, TIMP1, ANPEP, TGFB1, GPX1, AIF1, CD74, MMP9, OSBP, PFKL, COL1A1, STEAP4, F13A1, TIMP2, MMP2, CD163, CYBB
Column: 12014_2025_9549_MOESM5_ESM.docx-0-Gene_name; 12014_2025_9549_MOESM5_ESM.docx-6-Sex

Genes (76): CYBB, SNTB1, MRC1, CD74, FBLN2, GPX1, MAGED2, PRDX3, DAB2, ACBD3, LACTB2, FHL1, GGT5, PRPF8, SIGLEC1, RPS4X, STEAP4, THRAP3, CTSC, TPP2, VSIG4, PTBP1, CLTA, PFKL, DOK2, ANXA3, MAN2B1, LEP, HCLS1, AIDA, METAP2, CTPS2, STXBP3, IFIT1, ANPEP, COA6, ATXN2, AP3D1, LAP3, DECR1, CD209, CD163, SF3A1, RPL8, ATP5PF, RPL31, FMNL3, PROZ, ADPGK, ANTXR2, PDAP1, GLRX5, ANOS1, IDH3A, F13A1, ARHGDIB, SMAP2, KGD4, HNMT, SNX4, FKBP5, LUC7L2, OSBP, ROBO1, PUDP, ILK, NCKAP1, STAB1, CPNE3, ERP44, MIX23, DNAJA1, AIF1, APCS, VAT1L, FCER1G
Column: 12014_2025_9549_MOESM5_ESM.docx-3-Gene_Name

Genes (10): GPX1, F13A1, STEAP4, CD74, ANPEP, DNAJA1, AIF1, PFKL, CD163, OSBP
Column: 12014_2025_9549_MOESM5_ESM.docx-5-Gene_name

Paper: PMC12502187
